Source: Rummagene, which extracts columns of genes from supplementary tables. Genes are given as human symbols even where the study used another organism, and not in the table's order.

Genes (8): C1orf146, MEIKIN, MAP2K1, DMC1, REC114, MEI4, SLC39A1, ADARB1
Column: 1748-7188-1-21.nxml--Genes
Caption: lower case letters are less conserved, whereas uppercase letters are the most conserved. Table **6**  UASH and URS1H binding sitesZIP1MEI4DMC1SPO13MER1SPO16REC104RED1REC114MEK1Consensus

Paper: PMC1698483
